Gene lists read by software from the paper's tables and supplementary files (Rummagene). Names were converted to human gene symbols, whatever the organism studied; row order is not kept.

Genes (8): F5, F2, F3, ATP5PF, F7, F10, F8, F9
Column: 41598_2024_Article_56521.nxml-Table_9-F; 41598_2024_Article_56521.nxml-Table_10-F; 41598_2024_Article_56521.nxml-Table_16-F; 41598_2024_Article_56521.nxml-Table_17-F; 41598_2024_Article_56521.nxml-Table_23-F; and 3 more

Genes (10): F3, ATP5PF, F5, F10, F12, F11, F8, F2, F9, F7
Column: 41598_2024_Article_56521.nxml-Table_11-F; 41598_2024_Article_56521.nxml-Table_12-F; 41598_2024_Article_56521.nxml-Table_18-F; 41598_2024_Article_56521.nxml-Table_19-F; 41598_2024_Article_56521.nxml-Table_25-F; and 3 more

Paper: PMC10933364
